Paper: PMC9925752 (part 1 of 3)
Gene lists read by software from the paper's tables and supplementary files (Rummagene). Names were converted to human gene symbols, whatever the organism studied; row order is not kept.

Column: 41598_2023_29101_MOESM2_ESM.xlsx-Depression_Group-Unnamed_1; 41598_2023_29101_MOESM2_ESM.xlsx-Depression_Group-Unnamed_2
Caption: expression genes across three phenotypic groups (Suicide Group: CTR_1, S+D_1, and S−D_1; Depression Group: CTR_**2**)  Supplementary Table 2
Genes (75): TTLL12, ZNF747, PELP1, UBE2J2, DYRK1B, F12, SMG5, TBC1D10B, CTNND1, NOL3, HGS, EMILIN3, ZNF383, HID1, MRPS6, STON1-GTF2A1L, LYNX1, PDE3B, FAAH, KIF11, FKRP, ZNF526, C19orf47, NDOR1, WFDC1, ADD1, MAPK8IP3, PIAS4, PLA2G6, SAP30L, SPNS2, COQ4, RAPH1, DUS1L, VAV3, PNPLA6, RNF126, ADCY3, SPRY3, AKAP1, PCED1A, STK32B, OPA3, EVI5L, UPF1, RHBDL3, SBF1, UBAC2, LGI3, FZR1, MYBBP1A, HCN2, FBXL8, TMCC2, DCX, TUBD1, TCFL5, BIN1, GGN, MGAT4C, ZC3H7B, LRRN1, SCG3, ATG13, FCHO1, CLIP2, SLC30A10, MAP7D1, GMDS, POLA2, CCNJL, ZNF696, FIZ1, EXOSC2, PICK1

Column: 41598_2023_29101_MOESM3_ESM.xlsx-Anterior_Insula-Unnamed_1
Caption: DEGs in the six tissues in the Suicide Group, the most DEGs (n = **3**)  Supplementary Table 3
Genes (52): KLC3, PLAAT1, SLC20A1, TRPM3, CAMK2G, ITGA4, CCN2, ARHGAP11A, RPS6KA6, SYT15, CPPED1, DNAJC9, RPL14, CCKAR, GMPPA, DDN, STK16, RAB11FIP1, TEK, PAPPA, CHRM2, DCLK3, MPHOSPH6, C11orf97, AGBL5, SH2B2, FOXF2, DGKB, ZNF556, KIF26A, DNAH5, CALB2, PPARG, DGKH, CWC27, SLC24A2, KCNA1, NME7, SLC9A4, TTC6, CHIT1, TLE4, MDGA2, PALMD, CNKSR3, RHOV, ZKSCAN2, FABP7, LRP12, HYAL1, ANO10, DPP4

Column: 41598_2023_29101_MOESM3_ESM.xlsx-Anterior_Insula-Unnamed_2
Caption: DEGs in the six tissues in the Suicide Group, the most DEGs (n = **3**)  Supplementary Table 3
Genes (51): DNAH5, LRP12, ZKSCAN2, DGKH, AGBL5, ZNF556, FOXF2, MPHOSPH6, FABP7, CPPED1, PLAAT1, CNKSR3, CCKAR, ARHGAP11A, NME7, DDN, SH2B2, ANO10, KIF26A, DNAJC9, PALMD, TTC6, RHOV, KCNA1, DGKB, DPP4, PPARG, MDGA2, SLC9A4, HYAL1, TLE4, KLC3, SLC24A2, CHIT1, SLC20A1, SYT15, CHRM2, CWC27, STK16, ITGA4, CCN2, DCLK3, TEK, RPL14, RAB11FIP1, RPS6KA6, PAPPA, CALB2, GMPPA, CAMK2G, TRPM3

Column: 41598_2023_29101_MOESM3_ESM.xlsx-Orbitofrontal-Unnamed_1
Caption: DEGs in the six tissues in the Suicide Group, the most DEGs (n = **3**)  Supplementary Table 3
Genes (55): SEMA4D, NOP58, S100A5, CHCHD2, NCF1, POLR3E, C19orf12, POTEF, ALKBH5, NDE1, SETD2, EIF3L, YBX2, MEIOC, ASS1, CHP1, SS18L2, DCAF11, ENTPD3, NDUFB4, PORCN, C14orf119, DCTN6, DYM, ERCC5, DDX46, TEK, CHST10, PPARG, CLK1, WDR20, CLPP, RNF20, ZNF10, NLRP1, HCFC1R1, GIGYF2, ZNF326, EIF3A, SFPQ, NDUFA2, ESF1, PCBD1, AGBL5, RSPH14, OTOL1, SNAPC3, CECR2, ADAMTS1, TUSC2, DACT1, RPS14, ARID4B, ZNF197, MAP7

Column: 41598_2023_29101_MOESM3_ESM.xlsx-Orbitofrontal-Unnamed_2
Caption: DEGs in the six tissues in the Suicide Group, the most DEGs (n = **3**)  Supplementary Table 3
Genes (56): ZNF326, ERCC5, TUSC2, NOP58, TEK, DDX46, AGBL5, HCFC1R1, CHP1, ADAMTS1, DCAF11, ESF1, NLRP1, C14orf119, EIF3A, POLR3E, NCF1, ALKBH5, S100A5, OTUD7B, ZNF197, MEIOC, RSPH14, DCTN6, C19orf12, RNF20, NDUFA2, SETD2, PCBD1, SEMA4D, SNAPC3, WDR20, ASS1, CLPP, ENTPD3, GIGYF2, ZNF10, OTOL1, PORCN, POTEF, NDE1, SS18L2, PPARG, DYM, CECR2, CHCHD2, ARID4B, YBX2, MAP7, RPS14, DACT1, CLK1, NDUFB4, SFPQ, EIF3L, CHST10

Column: 41598_2023_29101_MOESM4_ESM.xlsx-Sheet1-Unnamed_2
Caption: the dorsolateral prefrontal cortex regions from these two groups. As described in the methods, **4**  Supplementary Table 4
Genes (10): GALNTL6, PRKAR1B, CARNS1, CIC, BAP1, PTN, SHLD1, ATP5MJ, PARD6G, MAPK8IP3

Column: 41598_2023_29101_MOESM6_ESM.xlsx-Suicide_with_MDD-Unnamed_1
Caption: the group of control, suicide with depression, and suicide without depression, respectively (Supplementary Table **6**)  Supplementary Table 6
Genes (76): CA4, SPATS2L, HTR3B, GATB, LINGO2, SYTL2, SLCO2A1, ASB2, UNC5D, GREB1L, ZNF697, C1orf115, SLC30A3, MAGI1, SEMA4F, CRHR1, ALS2CL, RGS6, CDH10, SATB2, PRELID2, ERBIN, BRINP2, CYGB, CHRM3, NICN1, KTN1, MED12L, SEC24C, MMS19, LRRTM4, FFAR4, ZNHIT6, TRABD2A, EPHA3, RIMS3, GRM2, MAP3K20, ANKIB1, PRRT2, KCNK3, QRICH1, ESF1, PLXNC1, DOCK4, ADRA1B, CDK20, DST, CNTN3, DOC2A, CTSA, RIC8A, HS6ST1, KIF5B, SYNJ2BP, LRFN2, TMEM132D, SHROOM3, GFRA1, SYBU, RALA, CPEB2, SLC6A7, TRAM2, NXPE3, ASTN1, PDZRN3, CDIPT, CD101, CDK6, AMER3, TRAK2, APLF, RXFP1, USP43, STEAP1

Column: 41598_2023_29101_MOESM6_ESM.xlsx-Suicide_with_MDD-Unnamed_2
Caption: the group of control, suicide with depression, and suicide without depression, respectively (Supplementary Table **6**)  Supplementary Table 6
Genes (78): SYTL2, STEAP1, SYNJ2BP, CTSA, GREB1L, DOCK4, APLF, NICN1, GATB, SLCO2A1, C1orf115, CNTN3, KIF5B, SPATS2L, DOC2A, PLXNC1, PIP4K2B, ESF1, CDH10, LRFN2, EPHA3, AMER3, MAGI1, RALA, TRABD2A, FFAR4, SLC30A3, ASB2, SEC24C, ANKIB1, CDIPT, NXPE3, MMS19, TMEM132D, SATB2, CDK20, MED12L, LRRTM4, PRELID2, RGS6, TRAM2, PRRT2, ZNHIT6, KCNK3, BRINP2, GFRA1, SHROOM3, ALS2CL, CHRM3, CYGB, RIC8A, KTN1, SLC6A7, ASTN1, CDK6, TRAK2, CA4, CPEB2, CD101, ZNF697, GRM2, CRHR1, DST, EPOP, HS6ST1, RIMS3, PDZRN3, USP43, ERBIN, LINGO2, HTR3B, UNC5D, SYBU, MAP3K20, ADRA1B, SEMA4F, RXFP1, QRICH1

Column: 41598_2023_29101_MOESM6_ESM.xlsx-Suicide_without_MDD-Unnamed_1
Caption: the group of control, suicide with depression, and suicide without depression, respectively (Supplementary Table **6**)  Supplementary Table 6
Genes (83): CDIPT, PIK3C2G, FFAR4, CASQ1, NCAPH2, NGB, IGSF8, BRINP2, FANCB, ESF1, MACIR, RASGRF2, TSPAN17, TC2N, RXFP1, FAM131B, TRABD2A, GALE, HS3ST3B1, ADRA1B, DOCK4, POU3F1, ARID4B, CAPNS1, FBXO40, GPR68, ARF5, SLC6A7, HS6ST1, ZNHIT6, PKIG, GREB1L, FGF13, CCK, NICN1, SPATS2L, OXA1L, MMS19, DALRD3, TMEM69, HTR3B, CA4, NPRL2, POU6F2, QRICH1, PRELID1, CDH13, RHEBL1, PDZRN3, EPHA3, TMEM132A, TMEM132D, ASB2, NR1H2, PRRT2, RASL11B, EFNA5, TMEM200C, UNC5D, TWIST1, GATB, CDH10, RIMS3, MYCL, YPEL4, NAA15, DTX3, ATP6AP1, CCDC85A, SYTL2, CYGB, APLF, IMPDH1, NAB2, DOC2A, KCNK3, RUSF1, KIF5B, FZD7, KCNA3, CACNA1F, C19orf53, CDK20

Column: 41598_2023_29101_MOESM6_ESM.xlsx-Suicide_without_MDD-Unnamed_2
Caption: the group of control, suicide with depression, and suicide without depression, respectively (Supplementary Table **6**)  Supplementary Table 6
Genes (84): NPRL2, HS6ST1, RIMS3, TMEM132A, SYTL2, POU3F1, HS3ST3B1, EPHA3, PRELID1, POU6F2, ESF1, NICN1, CCK, NR1H2, RASL11B, TMEM200C, NAB2, FGF13, KCNK3, APLF, ATP6AP1, DALRD3, FBXO40, PRRT2, ARF5, IGSF8, CA4, SPATS2L, NAA15, C19orf53, DOC2A, RASGRF2, CCDC85A, GATB, PIK3C2G, EPOP, HTR3B, BRINP2, UNC5D, CAPNS1, FZD7, EFNA5, TMEM132D, TSPAN17, RHEBL1, FAM131B, CDH13, ASB2, IMPDH1, MACIR, CDK20, CASQ1, FANCB, CYGB, TMEM69, QRICH1, FFAR4, ZNHIT6, NGB, SLC6A7, KIF5B, MYCL, TRABD2A, ARID4B, RXFP1, DTX3, KCNA3, PKIG, GREB1L, DOCK4, TC2N, PDZRN3, MMS19, GALE, TWIST1, OXA1L, CDIPT, GPR68, CACNA1F, NCAPH2, ADRA1B, RUSF1, YPEL4, CDH10

Column: 41598_2023_29101_MOESM6_ESM.xlsx-Non-suicide_without_MDD-Unnamed_1
Caption: the group of control, suicide with depression, and suicide without depression, respectively (Supplementary Table **6**)  Supplementary Table 6
Genes (88): TIMM50, PLXNC1, KCNH7, RAC3, MCRS1, RIC8A, LINGO2, PDZRN3, WNT7A, CATSPERB, SPATS2L, TRAK2, VPS16, APBB1, CDH13, GATB, APLF, KCTD2, GRIK3, GDAP1L1, SLITRK1, NPRL2, PTPA, MON1A, NGB, SLC22A10, STX1A, QRICH1, DCAF4, CYGB, SCYL1, BRINP2, SH3BP5L, ZBTB22, CCKBR, ATG7, CBLN1, MAGI1, TMUB2, YPEL4, KCNK3, UNC5D, SYNGR3, FBXL2, CDIPT, MCHR2, KAT5, PKIG, FAM131B, TC2N, CDH10, ELOF1, EIF1AD, CNTN3, THAP7, ARHGDIG, RASL11B, NLE1, SEC24C, DGAT1, FXYD7, KLHL18, SLC39A4, STOML1, CORO1A, TRABD2A, ESF1, USP43, SLC37A4, DOCK4, NICN1, CDC34, CCDC85A, XKR7, PRRT2, ADRA1B, MMS19, TMEM69, FXYD6, LGMN, RXFP1, DALRD3, RHEBL1, ATP6AP1, TYRO3, FFAR4, DOC2A, IGSF8

Column: 41598_2023_29101_MOESM6_ESM.xlsx-Non-suicide_without_MDD-Unnamed_2
Caption: the group of control, suicide with depression, and suicide without depression, respectively (Supplementary Table **6**)  Supplementary Table 6
Genes (90): RASL11B, SPATS2L, SCYL1, QRICH1, UNC5D, DCAF4, SH3BP5L, FXYD7, TMUB2, CATSPERB, ATG7, WNT7A, CDH13, FBXL2, GATB, EIF1AD, TC2N, CNTN3, NGB, APLF, GRIK3, TRAK2, NPRL2, MAGI1, CCDC85A, PIP4K2B, DOC2A, TMEM69, FFAR4, MCRS1, USP43, KCTD2, SLC39A4, EPOP, FXYD6, SYNGR3, SLC37A4, THAP7, PKIG, BRINP2, MON1A, KCNH7, CYGB, IGSF8, APBB1, PLXNC1, CBLN1, LGMN, ESF1, KLHL18, MMS19, YPEL4, ZBTB22, TIMM50, SLC22A10, PDZRN3, KAT5, LINGO2, CORO1A, ADRA1B, TYRO3, NLE1, ARHGDIG, MCHR2, SEC24C, TRABD2A, STOML1, STX1A, CCKBR, CDIPT, DALRD3, RHEBL1, RAC3, PTPA, CDH10, PRRT2, VPS16, XKR7, DGAT1, DOCK4, NICN1, RXFP1, RIC8A, ATP6AP1, SLITRK1, ELOF1, CDC34, KCNK3, GDAP1L1, FAM131B

Column: 41598_2023_Article_29101.nxml--Group
Caption: these two brain areas play a critical role in the development of depression (Table **2**)  The enhanced level genes from TissueEnrich analysis distributed into the groups and tissuesCONTARIDF5MYO3AMORC1SLC16A12TNFRSF8CYP4F32PLINC00534CLIC6RP1-283K11.2RP11-343J3.2SHISA6SHOX2TSPAN18CPSLC5A5S−DGUCA1CRPL36AP53RP11-60A8.1GPR1AMBNUPK1BLINC00645RXFP2CTB-32P11.1LL21NC02-1C16.2S+DRP11-478C6.6
Genes (16): RXFP2, CMKLR2, SHOX2, SLC16A12, MORC1, SHISA6, AMBN, MYO3A, SLC5A5, GUCA1C, TNFRSF8, CP, F5, TSPAN18, CLIC6, UPK1B

Column: 41598_2023_29101_MOESM5_ESM.xlsx-S_D-Unnamed_1
Caption: with depression, suicide without depression and depression without suicide, respectively (Fig. 1B; Supplementary Table **5**)  Supplementary Table 5
Genes (1775): TSR2, TRIB1, ACOT11, ALOX15B, EID2, RPL21, SSC5D, ZNF281, CEP128, GPRASP3, SYTL2, MYRFL, CHRNB1, ST7, DEDD2, NDUFAB1, ANKFY1, CAPSL, STK38, CFAP53, DNAJB5, HLF, IRAK2, IFT38, SLIRP, RBFOX1, ZNF587B, SNRNP40, HIPK1, DUSP23, SRP9, NFATC2, TARBP1, TPR, MSX1, LUC7L3, CAB39L, FKBPL, TIMM9, ARL4C, WDR54, SERPINI2, LARP7, CHMP1B, TMEM39A, CFAP69, PGC, ATP10D, CCDC191, CPSF7, PSMB5, FOS, KCNMB3, IFIT3, LYSMD1, SLC25A37, SEMA6D, S100Z, ABCD2, P2RY6, SETMAR, OST4, SLC7A6, FAM216A, ZNF430, COX6B1, ZNRF3, CRAMP1, AMMECR1, CCNDBP1, TUT4, ARF1, TRUB2, VSTM2A, HORMAD2, GK5, ZNF410, IER2, RAI2, CPB1, SLC18B1, C7orf25, PTPRG, ORC3, CNTNAP3B, C4orf36, PRPS2, RHOV, HNRNPU, KCNJ10, ABHD6, ZNF561, NFATC1, CFAP57, ZBTB20, SLC38A12, PCDHA4, TAMM41, ATP2C1, BNIP2, TLR4, SAC3D1, CRLF3, TSPAN12, SMIM11, LSM3, CDHR3, SCAF8, RAB1A, TDRD6, CSGALNACT1, ANGEL2, LAMTOR2, GCC1, TPI1, ZSCAN23, SGO2, RASSF6, ZNF69, TMED3, CCDC62, CCPG1, DNAJC14, IWS1, SPR, ERVK3-1, PON2, TNRC6A, ATP6V1D, ZNF660, RHOJ, DNAH11, NAXE, SORBS1, C22orf39, SENP6, TXNRD1, MLH3, LRP11, PCM1, SAP130, ZNF160, CXCL14, CRY1, CCDC174, PKN2, HUS1, SDS, POLE3, MGMT, LCP2, UBE2T, PPFIA1, ANXA2R, CCN2, DNAH12, SLFN12L, NDUFA5, FREM1, MOGAT1, TMEM186, UBR2, SETDB2, DZANK1, TCTN2, SLC3A1, BANF1, ATP1B1, TNFSF4, CHMP5, LRRC9, ADAMTS14, FCER2, ADGRV1, HSPBAP1, ENTPD2, TMEM244, ZNF66, SUSD6, PLA2G3, SYCP2, YWHAZ, TPD52L1, FBXO34, OCIAD2, SNRPB, MINDY3, ZNF525, INHA, DCAF8, ARL8A, SLC38A11, SNX5, ATF3, EIF4H, BEX2, SGK3, OR13C3, RPS14, MAML2, CGRRF1, ACTR1A, SLC20A1, NUDT13, TMEM42, NSDHL, SNTB2, PCDHGB3, PCDHGA12, MRAS, OR2AE1, F11, TOMM5, MLF2, FZD9, PPT2, MORN5, GASK1A, TRIR, CYB561A3, PCDHGB1, SLC35D1, ARFIP2, UQCR10, MPP3, SLC25A16, DHRS13, STK33, CIB2, ZNF175, DYNC2H1, AHCYL2, EIF4EBP2, EIF3I, RAB5A, DPY30, METTL17, GRPEL1, REM1, FBXL7, NSA2, EBNA1BP2, AHSA1, RPL5, TMPRSS3, MRPL33, BCLAF3, KRTCAP2, LRRC4C, ZNF257, PSMD4, CCDC15, DNMBP, CD276, KNOP1, ZDHHC3, PMVK, COPS8, SLC16A13, R3HCC1L, TGM3, PON3, MACROH2A1, SLC22A5, COL4A2, TRAF2, BLTP1, TNFSF9, MRPL47, GAR1, RFK, COMMD9, HSBP1, MRPL37, ZFYVE26, RBP4, CEP78, MDN1, DDX46, COL28A1, UQCC4, ZNF689, PAIP2, RAB11FIP1, DENR, MCL1, ASCL5, RBM26, GPR6, CHST7, SUGCT, TSGA10, FNDC8, CHDH, FABP6, ZNF18, MTF1, CD34, STMP1, SP140, PNPT1, PPP2CA, ECSIT, TTC1, C21orf140, ZNF836, ANKAR, MLLT11, TUBA4A, SNRPD2, PSMD13, ZBTB39, TMEM120A, BHMT2, ZFP3, FADS1, BARD1, PLXDC2, RPL34, CCNJ, LDHC, SENP1, WDR70, TMEM260, RARS2, MRAP, STOX1, NDUFC1, TOMM34, NDUFS2, ADAM17, MTX2, NXT1, DCTPP1, GFAP, THUMPD2, KIRREL1, CEP290, MFSD11, RPL23, MSRB2, EPB41, NFKB1, GDPD1, GIT2, GALNT2, PUSL1, OTUB1, COMMD5, NR2C1, PRIM2, TMEM164, NDUFA1, CBX1, TATDN1, INTS9, RAB5C, MAP2K4, MYO1B, IGFBP7, ERH, UBQLN4, ZPR1, NAP1L5, POMK, SERTAD1, TTC23L, CLEC4E, ARSJ, ZBTB21, ERCC6L2, DCUN1D5, LAMC1, CYREN, IPMK, PRDX2, SRGAP1, LOXL4, ETAA1, CD14, PHKG1, ANKRD12, CLIP1, MRPS34, ACTL6B, WDR41, PLA2G2C, TMEM131L, RPRD2, MTRF1L, FILIP1L, POGZ, RILPL2, UGT3A2, TRIM66, TMEM39B, GDF9, NPFFR1, CTF1, REXO5, ACO1, CDRT4, CALCB, TLL2, DPP4, CATSPERT, TUT7, PIWIL4, TSC1, TMEM216, GUCY1A1, KMT2C, PER2, HS6ST2, RGS1, FRA10AC1, PGRMC1, TMEM220, OVGP1, FRMPD4, DCAF5, ENDOG, VPS25, EIF6, FAM124B, COA1, TMEM243, ELOC, RANBP1, HLA-B, QSER1, CETP, VPS72, SUCLA2, ITM2C, UBR4, ZNF892, SS18L2, NLRP14, EFNB1, NDUFV1, USP48, ANKRD37, HPS4, CSTPP1, MRFAP1L1, CCN1, RAB2B, CAP1, TENT5C, FCHO2, ZNF843, TAFA2, ATP5MC3, ODF2L, UBE2G2, TEPSIN, AKR1C2, ALDH1B1, INO80, ZFP36, ZNF792, ATP5PO, PDE6C, SLBP, RAD51C, MSLN, HAUS3, UQCRB, ADAMTSL3, FMO4, NFASC, GLIS3, OR2D2, IMP3, MTLN, EIF2S3, GRPEL2, SRRM1, ZZZ3, BNC1, PCDHA12, ARL6IP1, CYP3A4, TBC1D32, FBXO43, CLEC12B, EPHA5, CFDP1, PALLD, RPL39L, MRPL53, WDR75, DMRTA2, PCBD1, BTF3L4, RSL24D1, SNX10, FOXG1, BST2, GPR141, PAQR7, RGS7BP, RPLP0, PXDN, WDR91, CPEB4, ZSCAN25, POLK, TMC2, ARHGAP31, ADGRA3, TRPM3, SPECC1, CD59, ABRAXAS1, MEAF6, PDCD2L, PIGB, ABCA9, VTA1, AP2M1, CHN1, PROSER1, RBM28, ABCA6, NOX1, CACYBP, MYCT1, DENND6A, NKTR, TMEM230, FRMD6, PPARA, SLC13A5, MTERF1, PRDM5, UTP23, SDCCAG8, TRMT10B, FAM149B1, XNDC1N, NUP188, CH25H, KLF3, FMN2, DMAC2, POU6F2, ZNF275, C3orf62, KAT14, ZNF189, ZNF398, CACHD1, PDLIM5, INPP4B, UQCR11, POU5F2, STH, MED13, RPS10, METTL13, SPRYD7, ROGDI, PLEKHO2, CAPN7, MAPRE2, YWHAH, OVOL1, IL36R, TBCCD1, SYP, CD63, PTGR1, WDFY2, CDKL2, CCSAP, VSNL1, RAD23B, PRCP, TET3, SERP1, ISG15, NDUFB6, PARD3B, SEC24B, FLRT2, ARL6, DNAJA1, CCAR1, TUBE1, DHX36, RAB13, PCSK9, BTBD9, FNDC3A, NSUN2, ZNF891, AIP, RTF2, BCAR3, VCL, ELOVL4, OCLN, BTG2, SLC35F5, LAMA4, ATOH7, ZNF429, DNAH8, OLFM2, RTRAF, TRIM33, C1QTNF1, VSIG1, ZBTB1, MCFD2, NFE2L2, TNFRSF19, STMN2, NR4A1, LUC7L2, AQP5, TXNRD3, NDUFB7, BEX5, TPH2, ERCC4, ZNF563, TCEAL8, RTN1, N4BP2L2, CD200, MCC, HEPACAM, SNRPN, ZHX3, DRAP1, MIA2, TIGD4, KIAA1958, MRPL42, FOXJ2, RPS8, MED13L, CD200R1L, BMX, VCP, BUB1B, THAP3, BRMS1L, NOL6, HSP90AB1, PRPF39, ZBTB10, SNRPA, DYNLT3, TRIM24, LHX2, PLIN5, EXOG, PIGX, IGSF22, ZNF674, EWSR1, PIK3C2A, IDE, PARK7, PRPF40A, EIF1AX, CRTC3, SLC7A6OS, PPM1H, NDUFB11, ZNF511, SH3GLB1, SPTSSA, MTR, PJVK, KRT222, CYP4Z1, ZBED6, OPRL1, ZNF438, PBLD, EXO5, LMO2, RPL36, UBE2V1, LTBR, FZD7, EIF3L, CD300LG, EIF3H, RXRG, AEBP2, FAM120B, PCDHGA4, PFKFB1, GPATCH1, RPL8, NKAIN3, PLPP5, GLT1D1, PFDN1, DCK, ZNF721, SYN3, EPS8, ROM1, PSMB7, NRARP, PMP2, ZNF235, CEP104, RPS27A, WDR76, RBMS1, KLHL15, CLK4, WASF3, ELOVL2, LRP6, KIAA0408, SLC7A11, CEBPZOS, RAB11A, SCG5, NCR3LG1, EPS15, TMSB4X, PGBD2, SLC22A17, PHF19, ROBO2, TBCK, PLVAP, PPCS, SDC1, UTS2, DDHD1, STAU2, CDK6, SLCO2A1, ZNF789, ARGLU1, PSMB6, TRIP13, TRAIP, JAGN1, C1orf53, MTMR3, SMIM13, SLC22A7, SAT1, RFC4, XTBD1, S100A14, ZNF528, CEP70, TRDMT1, PLEKHB2, AHCY, HAUS4, PRPH2, EIF3G, ZNF829, BRD10, LRRC59, PCDHGA7, FUNDC1, FAM180B, APPL2, ZNF514, VGLL4, UBA52, RAB20, NOLC1, ARHGAP36, TEX15, BLOC1S6, TP53BP2, EGR1, FAM220A, CTXND1, DBI, TCTN1, FHIP1A, NAALAD2, PRDM11, EPHB1, CFL1, POGLUT1, MARK3, TAGLN3, TINAG, TTC39C, OSBP, POU3F4, BBIP1, CHLSN, PPP2R2D, CDC42SE2, ATAD2B, MTARC1, SAXO6, TRAF6, MYL12B, PSMD9, UBFD1, BBS1, RANGAP1, TIA1, RRAGA, EMP3, EDF1, RPS3A, CHST15, SH3PXD2A, RAB4A, ZNF283, DDX17, MED18, CEBPB, CFAP91, KCTD10, NPIPB13, NUDT4B, TMEM167A, H2BC5, MED23, MTERF3, HEXIM2, AIRIM, CTSL, GLRA2, COPS9, OXSR1, ZNF182, ZCCHC8, CLTA, HSPD1, ZNF519, OR2M3, FAM131C, DHX58, RPL27, NACA, KANSL1, PNP, NME1, USP40, HEPH, GNG2, NPL, RBM3, CA13, RPAP2, PLCE1, ASH1L, NDRG3, ARHGAP29, NT5C, RPL7A, IL17RC, SMURF2, MTNR1B, PAXBP1, KCNK10, ZFHX4, ALLC, PHKA2, SUMO1, GRB2, IQCH, AVPR1A, LYSMD2, ACOXL, OLA1, DDT, ZMAT1, ZC3H15, ARHGEF26, RGS16, DDAH2, PAPSS2, C11orf97, MIA3, PTCD3, PPM1B, TSEN34, MPHOSPH9, C1orf141, WRN, MDH2, PHF8, ZNF431, ZNF292, PTPN13, TAS2R31, BEX3, NVL, OBI1, ELOF1, PLA2G4B, GKAP1, PIGP, RPL9, NRP1, EXOC3L1, PLEKHG1, GNG13, LETM2, KRT10, EPDR1, BCL6, GLRX, NHSL1, ZNF207, RAB28, AZIN1, SLC25A41, UBE2V2, TMEM263, RNF167, SEC14L6, SCHIP1, AP1S1, MN1, ZNF782, ZNF860, ETFDH, KRABD4, PCDHB11, AMIGO1, CEP192, PIBF1, MYDGF, ARHGEF10, OR1N2, ATG14, RPL4, CERS5, NPAP1, MTCH1, MAT2B, TUNAR, MEOX2, ABCA1, ADORA2B, AGL, BGLAP, HMBOX1, MPP1, C1orf115, CHCHD2, MSL3, NANOS1, SNAP91, PLA2G5, RMDN2, UTP20, FAM107A, CEP15, PCGF3, ALOX15, CFAP70, SOCS2, RSPO2, MRPL51, NGRN, FKBP2, RASL11B, FOXQ1, PSTK, VEGFA, BTF3, CUBN, TUBB2B, YIPF3, METRN, LAMTOR5, SCOC, HELLS, BBS2, RNF212B, ZCCHC17, TRA2B, TMEM11, BSND, BRD8, CEP295, EIF5B, ZNF501, DNAJA3, RAE1, SMIM29, BLTP3A, GIMAP5, NSG1, CLDN10, GCFC2, DNAI4, HS3ST3B1, U2SURP, CXXC5, GOLPH3L, ZMAT2, RIPK1, SEC14L2, KANSL3, SLC25A33, RPS21, APOLD1, TIMCC, HDGF, FGF7, RYK, SDCBP2, SCML1, MIF, PHPT1, ADAM9, RBL2, UQCRC1, ECE2, C5, ZNF772, ALDH4A1, ANKS6, ABCB5, SPIN1, ABHD11, ANKZF1, PTCHD1, RBMX2, TCAF1, NRROS, NAP1L4, POFUT3, AKR1C3, SLC5A8, HEXA, LONRF1, RAB8B, IL11RA, NTMT1, YARS1, YWHAE, SCAF11, GPATCH8, CCDC73, SPINT2, MAP3K8, CNRIP1, ATP6V1G2, PHEX, PPM1E, CLEC2B, AAMP, ISCA2, ZNF417, ZNF778, SOS2, VMA22, CALCR, LSM2, KCTD2, BCL2L2, CCR2, RAB39B, CLHC1, KRTAP5-8, REPS1, TPM1, ARG1, ZC3H14, NSMCE1, DCUN1D3, STX18, RASA2, HEATR6, TUBB, DBX2, EEIG2, ZNF337, PITPNC1, P2RY14, NFKBID, CTNNAL1, ALYREF, A1BG, CDK15, PTGFRN, TBCB, TNRC6B, CFAP58, THOC7, TEP1, CAPS2, TMEM37, ZNF75A, ENPEP, SELENOS, FOSL1, DTWD2, DELE1, SLC38A9, OSTF1, DYNLL2, PSME4, JUN, URB1, SNRPC, COA3, RNF24, GALNT17, ZNF428, COPS7A, AGO3, ZBED5, HLA-F, PPIC, BYSL, CCDC180, MCMDC2, THADA, HNRNPAB, COX6A1, RPL7L1, ERV3-1, SLC38A6, HSPB6, ZNF880, ZNF655, H2BC12, RELB, ST6GALNAC4, MIEN1, NECTIN2, KMT2A, CASP8AP2, CMYA5, PQBP1, ZBTB41, NANOS3, MTUS1, ZNF266, VPS18, GOLGA4, MON2, MDM4, CNTRL, MRPL11, CCDC25, BCL2L15, MICB, ZNF224, TRMT13, PGD, HSPE1, ZNF432, ZNF493, CALHM1, ZCWPW1, PIH1D1, MLH1, GSKIP, ZGRF1, SERGEF, MRFAP1, TMEM35A, COL12A1, ZNF354B, PCYT1A, CTH, PPID, ATAD5, MYCL, ZNF71, CCNE1, PCDHA5, MAGEE2, EVC2, MAL2, SULT4A1, MRFAP1L2, NIM1K, FOSB, SNX1, GNMT, NRF1, TUFT1, PPIL1, ARMCX1, GNAL, DLAT, NDUFA6, UGP2, EYA1, IMMP1L, TRIQK, EEF1E1, DTNA, SLC7A10, GNPDA1, TDRD1, PLEKHF2, TNFRSF21, LIMCH1, TCF7L2, MTM1, ASRGL1, NAA15, NDUFA2, SOX18, MICU2, FNDC3B, GET1, MACF1, RBM5, LYPD1, CCDC91, MZT1, NLRP1, TOMM7, ATF7, AMMECR1L, CCKAR, ATRNL1, TTC28, ZNF665, STIP1, H4C8, GAREM1, MRPS33, MTMR1, NEDD9, ABLIM1, BIRC6, HIVEP1, HUWE1, GARNL3, EGFR, CFAP36, FAM167A, PPP4R3A, TRAPPC2L, COX7A2L, NSUN7, ZNF225, TAF1A, STRADB, POLR2C, SRGN, MTRFR, RPS7, DSTN, SLC60A2, CDH5, STX8, FDPS, EIF3K, MYO6, ZNF594, AGO4, RNF181, GDE1, POLR2I, TIMM17A, KDM3B, ATP5IF1, CCDC102A, PLEKHO1, SCO1, NDUFAF2, WDPCP, ABHD1, VPS37B, PITRM1, SUB1, ACTG1, SHPK, FABP1, UBAP1L, CDC42BPG, ECSCR, PDE7B, ISCA1, SLC52A2, MCTS1, HIGD2A, RAB3C, UPP1, TAS2R3, GPR75, PHYH, TAS2R13, PDCD5, TTC14, UVSSA, SOX9, PGAM1, PRLHR, KLF6, JSRP1, COX7C, C22orf31, ANKRD34B, TRPC3, NDUFB3, ZNF552, DPM3, ANKRD31, CUEDC2, TBP, NPAS3, DCAF12, SNCA, COXFA4, TUBGCP2, ITPRID2, CEP19, SPON2, SDSL, ZNF596, NDUFB9, NMRAL1, ZNF195, MIEF1, NEMF, NDUFAF1, STON2, WDR11, DNAAF9, COX6C, RPS6KA3, N4BP1, DUSP1, SUPV3L1, ANKRD36B, PHAF1, RUFY2, SPEN, FXYD3, CHIC2, MIS18A, ANKRD42, BLOC1S2, MRPL27, NKIRAS1, MALL, TESMIN, KCNJ16, GPT2, SHROOM3, TMEM168, ACBD7, ALK, OR2AJ1, DNAJB6, ARHGAP21, C4orf54, TMED9, BSCL2, PAM16, NMBR, FAM110A, SLC25A5, KHDC4, CDCA3, TTC36, PIPOX, PAK3, UGDH, TMEM108, ADM, SHMT2, ANKRD62, GABARAPL1, C1orf216, RAB40A, KICS2, ALAS1, PRUNE2, PATJ, LNP1, TSPAN13, TPRKB, MARCHF10, DEUP1, LTF, PRKD2, IFNE, LCMT1, RNF7, PYDC2, AGO1, WDR82, PLIN1, UTP6, RAMP3, ARMC12, ETV6, PITHD1, ICAM5, SDCBP, PAX6, SMIM43, NFIL3, ULK4, BPTF, AK2, KIN, NFX1, ZC3H11A, LRRC31, INTS6L, MANSC4, SGMS2, BACE2, PGF, SAE1, TENT2, EPHA1, COQ6, TNFSF13, RAD50, CRYBB2, CDK5R1, TKTL1, MAEA, ICE2, EEF1B2, TMEM25, TMEM141, ATXN7L3B, GDAP1L1, CCDC66, ETV3, TNPO3, CISD1, NUDT5, TEKTL1, STYXL1, ZBTB22, C6orf163, RIT2, SLCO5A1, GPN1, KRIT1, AMN1, LATS1, EXOSC10, EGR2, GJD2, RAB6A, TSLIG1, ZFP36L1, ANXA3, BEX1, DLG3, ENOPH1, ERICH6, FETUB, MID1, TCEAL1, ZNF571, NIBAN2, NLRC5, LYST, TMEM242, FABP3, FBLL1, CHRM2, SNU13, UBL5, PHF20, PCSK1N, ALPK3, RPL7, RPAP3, IL18R1, SPNS1, CYP4F11, ZNF10, ATP5MG, RPS3, CCDC170, IRAK1BP1, TULP3, CNOT10, LSM14B, CEP20, ABCC11, CEP43, TUFM, ZNF320, METTL6, UROD, ZNF513, UBE3B, NHLRC1, RPL14, RD3, RPL22, MASP2, ZNF439, CENATAC, CCDC192, GLRX2, SLC39A1, SFPQ, EXOSC3, RMC1, PCDHGA3, ATE1, MEIKIN, VPS29, CAMLG, TMUB2, UFD1, RFX8, FAM168B, THOC1, WDR77, PCDHGA8, ZC2HC1B, DCTN3, DUSP5, AP2S1, CNTN6, FYN, BORCS5, LMNTD1, SLC47A2, TXN, ZNF610, CIAO2B, TJP1, ZNF852, FSCB, PKD2, TAGLN2, SLCO4C1, CCDC34, CYP4V2, RAB34, MGAT1, ZNF638, OR51I1, ETS1, CEP95, FOLR2, ZNF577, OASL, JTB, POP1, SNRPB2, MRPL36, CMTM6, LBH, RALGPS1, FHOD1, SLC2A13, TAFA3, IER3, RHBDD2, MINDY4, PDPK1, EYA4, EMC3, RPRD1A, LYRM1, STARD13, GZF1, DDX23, CCNH, SNCG, AGAP9, WWTR1, SLC3A2, DDX42, RPS23, TRIM4, MAP2K1, IL15, GANC, CALM2, EBLN2, RSPH14, COPRS, ZNF234, NDUFS8, UBB, DDR2, RINL, IFTAP, NDUFB1, MPI, RBFA, ELOB, LHFPL1, EYA2, DZIP1L, DDX49, JMJD6, SPAG8, SLC7A3, SOD1, RPL27A, ENHO, ZNF740, DHPS, PCBD2, CDC14B, WDR19, ZKSCAN5, YEATS4, SLC26A1, TRAM2, DLEU7, C10orf105, PJA1, S1PR3, ZNF641, UBQLN1, NHS, MRPS7, ZNF506, KLF4, STAG1, NAMPT, PRKCA, FLOT1, SIK3, SETD6, NUDT11, TAS2R5, TUG1, WDR55, SLC23A2, TVP23C, LAMA3, LIN7A, NDUFB5, PPP1R7, SKP2, MRO, MPV17L2, HPGD, LRMDA, ZNF530, ANO10, AP5M1, CAVIN2, NEK4, ESYT3, EIF2D, SS18, METTL24, AKAP9, USP45, RCN1, ZNF37A, TM9SF1, FAM228A, SH3BGRL2, NFXL1, FNDC7, SLC4A4, PTS, RPL35A, EDN1, DHDH, RANGRF, MRPL16, HAGHL, USP49, TWIST1, UNC13A, CBR3, KHNYN, FUBP3, RNF216, RLN2, BECN1, USP28, MAPRE1, GTF2H2C, LPCAT1, RHPN2, ARMCX3, AKTIP, ANKRD63, ATXN7, PSMG4, POP7, SLC6A11, DNAJB4, TNFRSF1B, MBTD1, ANKRD36, POMT2, EDEM1, SHPRH, GBX2, METTL4, IFRD1, AAGAB, BEST3, SPAG1, RNF20, EYA3, PRELP, UQCC1, RPS6KC1, ZNF582, SFTPA2, PCDHB4, CAMKMT, POP4, SPRYD3, ACYP1, IDH3B, ZNF502, LYPD3, CIPC, USP3, LSMEM1, GNA14, ABI3BP, AK9, GOLGA8B, ETNPPL, RPL24, PLA2G4A, CDC14A, MAPDA, MOCS2, GTF2IRD2, TOR1A, SEPHS2, BICRAL, SRA1, IL33R, BTBD7, VMP1, PLA2G4D, ZNF717, PTPN1, MAPK4, EHBP1L1, TRPM1, TRPV3, MFN1, UQCRQ, BIVM, GPAM, PAPLN, PDPR, CDK14, PDF, S1PR1, HLA-E, NEIL2, OAF, RPAIN, ABL2, ATP6V0A2, CCNT2, CCDC54, NAALADL2, GLA, SYNJ2BP
